Source: Rummagene, which extracts columns of genes from supplementary tables. Genes are given as human symbols even where the study used another organism, and not in the table's order.

Genes (11): UBE4B, GALR1, TYRP1, SERPINA1, UGCG, CRABP1, MAT2B, RELL1, GRM7, XCL2, FAM241A
Column: v1.xml-Table_1-Unnamed_3

Genes (12): TYRP1, RELL1, SERPINA1, GRM7, CRABP1, FAM241A, UGCG, GALR1, XCL2, UBE4B, DOCK5, MAT2B
Column: v1.xml-Table_2-Unnamed_1; v1.xml-Table_3-Unnamed_0

Paper: PMC3447125
